Paper: PMC10638792
Source: Rummagene, which extracts columns of genes from supplementary tables. Genes are given as human symbols even where the study used another organism, and not in the table's order.

Column: 12967_2023_4686_MOESM4_ESM.docx-0-GeneSymbol
Caption: CD**4**  Additional file 4: Table S1. List of the chemokine receptor-related differential genes
Genes (13): CCR1 CCR10 CCR2 CCR3 CCR5 CCR6 CCR7 CCR8 CCR9 CXCR3 CXCR4 CXCR5 CXCR6

Column: 12967_2023_Article_4686.nxml--Gene_name
Caption: PCR (Life Technologies, Foster City, CA, USA). The primer sequence was shown in Table **1**  List of PCR primer sequencesCCR1CCR2CCR3CCR5CCR6CCR7CCR8CCR9CCR10CXCR3CXCR4CXCR5CXCR6CCL1CCL8CCL16CCL18β-actin
Genes (17): CCL1 CCL16 CCL18 CCL8 CCR1 CCR10 CCR2 CCR3 CCR5 CCR6 CCR7 CCR8 CCR9 CXCR3 CXCR4 CXCR5 CXCR6
